Paper: PMC10783846
Source: Rummagene, which extracts columns of genes from supplementary tables. Genes are given as human symbols even where the study used another organism, and not in the table's order.

Column: KCBT_A_2281459_SM5372.docx-0-Gene
Caption: Supplemental Material  Click here for additional data file
Genes (6): APOC1, GAPDH, LRP6, SIRT7, SMAD7, SMG6
